Paper: PMC7561204
Source: Rummagene, which extracts columns of genes from supplementary tables. Genes are given as human symbols even where the study used another organism, and not in the table's order.

Column: pcbi.1008287.s008.xlsx-SuppTable-Events_w_group; pcbi.1008287.s008.xlsx-SuppTable-Ensembl_Gene_ID
Caption: **S1 Table**  The ASE255 set.(XLSX)  Click here for additional data file
Genes (217): PALLD, KIF2A, CTTN, GPS1, CLIP2, FLII, SUN2, IKBIP, MPRIP, STAT3, RABGAP1L, AGAP1, OPA3, MYH11, PNKD, DCLK1, ARHGAP27, ARMC10, TNC, ANK3, MYH10, CHL1, SMARCC2, CLUH, TREML1, DDX54, ATE1, SERBP1, STXBP1, SF1, MAPT, ATP2B2, ABLIM1, NUMA1, PPP1R12C, KCNAB2, PDLIM5, MYO18A, RBM26, ATXN2L, PFN2, MAPK14, SORBS2, PDLIM3, OS9, RAB11FIP5, ADD1, FARP1, MYO1B, METAP2, MAPRE3, TOR1AIP2, PKM, TPM1, C2CD5, ARHGAP25, TPM4, GNAS, DBNL, POLR2M, CBFB, BPNT1, TSC22D1, EFEMP1, SYNM, HDGFL2, AFDN, GSN, SLC25A3, P4HA1, TPM2, DBN1, PUM1, ANXA6, BIN1, SLC44A2, NPTN, SYN2, TPD52L2, DNM1L, GLYR1, AGAP2, PHF1, TPM3, ACSL6, CNBP, IKZF1, CSPG5, PPHLN1, ERBIN, SEPTIN5, NCAM1, LIMA1, CASK, AP1S2, SLK, RTN3, COL6A2, PDLIM7, SH3GLB2, PSIP1, LYN, ELN, CAST, MBP, FMR1, PSD3, ZC3HAV1, SPTBN1, CDC42, VDAC3, SLC8A1, EPB41L3, TRIP12, MYOM1, NEBL, GNAO1, REEP6, NHERF2, LMNA, HNRNPU, PRKCB, RANBP3, EPB41L2, RTN1, YBX3, SYNE1, ATP2B4, TMPO, CACNA2D1, ZNF185, STRN3, LDB3, KLC1, ACOX1, CUX1, ALB, GLS, ANK2, MXRA7, CALD1, NEXN, ASPH, API5, ITGA7, CAMK2G, TACC1, SNAP25, OGDH, BAX, ATP2B1, ACTN1, CDC37, CLASP2, AP1B1, CABYR, FYN, RELCH, PPP1R7, ABI2, DNM1, MOCS2, MYLK, PPP1R12A, CADPS, NDUFV3, PLCD1, PPP1R12B, HNRNPK, ITIH4, FBLN1, TMEM40, PALM, MACROH2A1, CALU, RAP1GAP2, ACIN1, ACTN4, ARFIP1, TNS1, SPTAN1, FUBP1, PLEC, HNRNPC, FGA, NECTIN2, RTN4, DNAJB6, PRKG1, EIF2B4, TIAL1, DENND2D, AP2A2, PRKACB, HMGA1, KNG1, HNRNPD, SPAG9, MPIG6B, HNRNPR, LIME1, KIF21A, TOR1AIP1, MYL6, IMMT, ACP1, CAPZB, PSMD4, PITPNB, FLOT2, MAP4K4, POSTN, SYNPO2, SET, UNC13D, CRK, CAMSAP3
